Paper: PMC6092515
Source: Rummagene, which extracts columns of genes from supplementary tables. Genes are given as human symbols even where the study used another organism, and not in the table's order.

Column: fmed-05-00222.nxml--Symbol
Caption: the case of autoimmune bullous diseases. The increased expression levels of CD1D (4.0) and LILRB**2**  Top 25 upregulated genes in the psoriasis lesions relative to the non-lesional skin (134)SERPINB4S100A12TCN1S100A7ASPRR2CDEFB4AAKR1B10PI3IL8TMPRSS11DSERPINB3S100A9OASLATP12ALCN2RHCGIGFL1KYNUIL1F9KLK6LTFCCL20C10orf99HPSEADAMDEC1
Genes (24): RHCG S100A12 SERPINB3 TCN1 KLK6 CCL20 SERPINB4 LTF S100A7A HPSE AKR1B10 TMPRSS11D ATP12A IGFL1 S100A9 ADAMDEC1 LCN2 OASL IL36G KYNU DEFB4A PI3 GPR15LG CXCL8
